Gene lists read by software from the paper's tables and supplementary files (Rummagene). Names were converted to human gene symbols, whatever the organism studied; row order is not kept.

Genes (5): MAP2K6 MMP2 PHLDA1 RGP1 SLC12A2
Column: mmc1.docx-1-Gene_symbol

Paper: PMC11255566
